Paper: PMC7466429
Gene lists read by software from the paper's tables and supplementary files (Rummagene). Names were converted to human gene symbols, whatever the organism studied; row order is not kept.

Column: fonc-10-01492.nxml--Targets
Caption: have found evidence indicating that chronic stress can induce tumorigenesis and promote cancer development (**Table 1**)  The mechanisms of chronic stress promoting cancer and corresponding targets and drugsLDHACRFROR1VEGFCCOX2ADRB2ADRB2 VDCCPKABAD
Genes (6): VEGFC, MT-CO2, ADRB2, ROR1, BAD, LDHA
